Gene lists read by software from the paper's tables and supplementary files (Rummagene). Names were converted to human gene symbols, whatever the organism studied; row order is not kept.

Genes (1100): KRT16, KRT80, AFG2B, BCAS2, SSB, LIMA1, CHD1L, CPSF3, NUCLEOLIN, RPL38, PRPF40A, ATP6V1A, PXN, NPEPPS, JAK1, SLTM, MKKS, TFRC, SERPINB3, KRT72, NPM3, SLC2A1, RCOR1, AHNAK, HSD17B12, HSPD1, COL27A1, PRKDC, DNAH8, EXOC1, PSMC5, PUM1, PRRC2C, RANBP2, NOP2, MTFR1, MAGOH, PSMD14, ALB, MTA2, EBNA1BP2, SEC16A, TMCO1, EXOSC10, ERLIN2, NCAM2, ECHDC1, EMD, SF3A3, CCT3, SPRR2G, SAMM50, HIGD2A, PPP1R12A, MAD2L1, KRT83, CXCR4, MCU, DYNC1I2, EDC4, RTN1, CCDC47, NDUFA5, AAAS, LTV1, NAT10, YBX1, RPL4, RPP30, INTS8, STK38, PDHB, MTDH, RPL22, SKIC3, COQ8B, STAT1, RPL21, TARS1, SAMHD1, RPS27L, TFB2M, ATP5MK, PSMA3, AARS1, TIMMDC1, ZW10, CDK5, RPS23, ALG1, PSMC1, KRT5, IDH2, ARG1, VPS51, RPL23A, KRT31, ZC3H18, EIF5B, ERH, MYH14, ERCC2, PNN, IPO7, UFL1, NEFM, TIMM17B, KRT75, CNP, RPLP1, CALU, AFG3L2, MRPL16, RNGTT, ACAA2, DAD1, RPL32, HSD17B10, PHF8, SCAMP3, FAM120A, MRPS34, HIGD1A, OBSCN, RAB5C, PSMA7, TRIM56, RPL14, TOP1, CHORDC1, PPM1B, FABP5, DDOST, S100A9, ESYT2, NUP35, TTK, MOV10, CDIPT, MYH9, TMEM201, EPB41, DHX57, GCDH, NEFL, CLPTM1, IGF2BP3, IGHMBP2, AIFM1, PRPF38A, DNAJA3, DDX52, INTS11, PFKL, BIRC2, HP1BP3, MBOAT7, TSPYL2, VDAC1, RPS14, FLII, DSC3, XRCC6, CLN6, DTWD2, MRPL3, SFN, RFC2, IMPA2, NDUFS8, SNRPF, SPART, APMAP, NSUN2, RPS25, RAN, HK1, SLC35B2, TRABD, ALYREF, COXFA4, DHRS7B, KRT17, PHKG2, TRIP13, IMPDH2, TMEM70, RRBP1, FXR2, IGF2BP2, ZC3HAV1L, FARSB, MSH2, UTS2, TM9SF2, TCP1, MRPL41, PRPF19, PRIM1, PSMD4, EVPL, ELOVL5, PSMA2, CAPZA1, DDX31, SDAD1, PSMC3, KNOP1, ABCE1, HMGA1, ZNF598, PRPF3, HM13, RIMOC1, EPPK1, STT3B, PHF5A, CSTA, TELO2, SCO2, RFC3, KIF14, EIF2S2, TYMS, TRAF2, EHD4, PTPMT1, LDHC, SPRR2A, HSPA6, NDUFV2, CLIC1, SLC39A14, NUP205, SURF4, TIMM29, RPL28, FKBP4, RNF138, NDUFS2, RPL7, BRMS1L, LRRC59, XPO1, SLC39A7, SMARCA1, KRT14, UCK2, SRPK2, H1-2, HLTF, SKP1, FAF2, H2BC26, ATP1A1, TRAFD1, KRT33B, IRAK1, CLTC, COX7A2, NOM1, SFPQ, GNL2, MRPS9, KRT8, PIP, TPM2, RCN2, CIP2A, FUS, CAND2, TUFM, RAB6A, TUBA4A, CEP170, CCT8, HUWE1, TMOD1, RPL9, RPS18, ATP6V0D1, DDX54, MFN2, DPM1, AP2S1, GTPBP4, PELP1, SERPINB12, NUP85, PNO1, TRIM21, SACM1L, NCAPG2, ARF4, SPTLC2, KPNB1, RPS16, OAT, LRRC40, PGRMC2, EIF3D, CTPS1, APRT, DHCR7, IFT56, KRT86, DSG1, XRN2, SF3B3, NAP1L1, NDUFA11, RAB1A, RPS24, MAGED2, SDF4, SLC16A1, DNAJB1, MRPS22, AZGP1, LY6D, ATP5MG, RIF1, RPP38, DDX21, NDUFA7, PSMA4, FAR1, SEC61G, POLD3, EXOSC4, IPO4, RAB39A, FLAD1, TES, SLC3A2, ALDH18A1, SLC25A1, KRT6B, SSR4, ALG6, DEK, RRP1, PTPN1, SLIRP, DNAJB6, TXN, MDN1, PRRC2A, DDB1, H1-3, TAF15, TMED10, ZC3H7A, SLC25A13, RHOT1, TFAM, NUP107, COX5A, ZBTB10, PRPF8, ATP2A3, PPP2R1A, LARP4, ABCF2, SUMO1, EIF3G, SYNE1, SLC25A22, COPB1, IGBP1, RFC4, MTCH2, OXA1L, PPP6C, ACO2, POLD1, PRDX1, MYBBP1A, RACK1, INF2, ATAD3A, PDXDC1, AP3B1, PLRG1, ATP5F1C, SPC24, FIP1L1, CANX, YWHAZ, TUBA1A, C1QBP, HSD17B11, ACSL3, RPN2, TBL2, SLC25A5, TIMM50, ARPC1B, POLR2I, RPL15, ZWILCH, LUC7L2, COL1A1, EHMT2, TCOF1, COPG2, EEF2, GTF2B, TBK1, CDC45, KEAP1, MRPL39, SLC7A5, TMEM126A, TUBB4A, CD59, KRT85, LYAR, UQCRC1, CHD4, THOC3, DDX17, IQGAP3, CAPN1, S100A8, TBL3, RPL22L1, EEF1D, TMPO, APEX1, TUBB6, FMR1, BTAF1, MTREX, UQCRQ, C19orf25, WDR77, MMGT1, TBC1D15, ATP5PO, ACAT1, UMPS, RPS6, KRT9, SCD, HNRNPK, ARL1, CKAP5, MTX2, AKAP9, EXOSC1, RARS1, GRN, ANKZF1, RAI14, PPP2CA, H3C15, CKAP4, MLF2, ACTR1B, XRCC3, PSMD7, LARS1, PRDX3, COX6C, POLR2C, RNF126, RPN1, ABCF1, ZFR, RNF5, GNB2, CASP14, PSMD3, ARPC3, DIS3, RPS17, MND1, HEATR6, PWP1, FBL, BYSL, CCT6A, ZC3H15, MCM7, SLC30A7, ELAVL1, FDPS, MFGE8, SPTLC1, PPP2CB, FLG2, BCLAF1, U2AF1, ZNF740, FLG, MCM5, ACTR3, PYGL, KARS1, RBBP7, HPS6, YIPF5, IPO8, VTA1, MLST8, MYL6B, PIGK, EIF3I, NOC4L, CCDC137, HAX1, RPL36AL, LAMTOR1, GNL3, RPL19, ZC3H11A, NOP53, SAE1, SFXN4, CYP51A1, TBCD, BANF1, CHCHD3, CALML5, EIF2B5, CDC73, KRT1, UBE2M, IDI1, NOB1, RPL36, ZNF629, RUVBL1, SFXN2, WDR6, ZNRD2, CAD, NCAPG, GLMN, TSC2, KPRP, ZMPSTE24, UBR5, RPS27, HADHA, TMEM209, CEP55, HNRNPAB, PSMD12, LYN, MDH2, LGALS7, KRT32, EIF6, DNAJB12, RPTOR, IDH3B, DNAJA2, NAP1L4, DNAJC7, DHX36, UTP14A, FANCD2, RAB10, KNTC1, SMARCC1, RBM14, CAND1, EIF4A1, OTUD4, SRPRB, AKAP1, EXOSC3, UBA5, CALML3, ACTA2, YWHAG, PSMA6, PEX3, RAB5A, SFXN1, GPN3, ACTR2, RPL10A, UBA52, CAT, RBMXL1, SUGT1, PPP2R5D, GNAI1, SRSF1, RPL8, LARP4B, MRI1, VDAC3, CASP8AP2, KPNA3, PPP6R1, NDUFA8, CASC3, EMC2, THRAP3, SRSF10, DRG1, CDK9, ANKRD17, NUP188, NUP160, COX15, PHF6, GNG12, HSDL2, SLC25A10, IGF2BP1, TUBB2A, WDR3, EIF4E, IMMT, NOP14, CCT7, MKRN2, PTDSS1, DNAJC11, PCNA, SMC3, UBIAD1, EPRS1, H1-10, AQR, SLC25A6, POLR2H, DPM3, PSMB6, NDUFB4, RPL35A, HSP90AB1, BRAT1, SRP68, DARS1, BNIP3, GNB4, GTF3C3, IRS4, SEC13, RBBP4, CARM1, CCDC127, NDUFA13, ARF5, MKI67, XRCC1, G3BP2, DDX20, PSMD6, PSMD10, UBAP2L, EXOC2, SRSF7, GEMIN2, LAS1L, PFKM, SAP18, RBM15, SRPK1, DMKN, CHAMP1, TIMM13, MTHFD1L, KRT34, LBR, LARP1B, YWHAQ, MBNL1, PSMD1, GAPVD1, RPA3, RPS28, MRPS15, PRKAR2A, NCAPH, BUD31, NCLN, H3-7, TOMM20, NUP37, RPL26L1, SART1, AARS2, EIF3E, MAGEB2, TMOD2, CCDC167, RPLP2, AFG2A, ABCB6, STK38L, PES1, RPL10, MYO1B, CCT4, RAB35, TFIP11, SSR3, IL36G, RPL23, PSMD13, FHL1, YTHDF2, PDCD11, CDK4, PFKFB3, POLR1G, EPB41L2, COPZ1, PPP1CC, AHSA1, SPRR2E, RPL27, NIFK, SSBP1, HACD2, NUP93, PSMD11, DDX41, RPS19, GART, PPM1F, ARPC2, HACD3, EXD2, LDHB, RPL11, CPT1A, RPL34, UQCRC2, EIF3L, MTHFD1, RRP15, RPL13, HNRNPL, CHPT1, RPS5, PARP1, RPS7, TUBB8, S100A7, ARAF, PSMC2, RPA1, XPO7, DHX37, SLC25A3, RPL37A, ILF3, MRPS11, FKBP8, KRT6C, GNAI3, SSR1, HRNR, NPM1, WDR5, CIAO2B, IDH3A, RFC5, ZC3H7B, SYNCRIP, USP9Y, SF3B1, ZNF281, USP9X, ZNF317, SBSN, KRT18, SPRR1B, DSC1, RACGAP1, RUVBL2, PTCD3, NDUFB10, RPS11, RAB9A, PIK3R4, DVL2, KRT6A, PSMA5, PPP2R1B, CDC42EP1, SNRPD2, DGKE, RPS15, DLAT, SCFD1, PCMT1, AHCY, ARMH1, XPO5, MYH10, HADHB, HDAC2, DDX56, TM9SF4, CIAO1, RPL30, TGM3, NOC2L, HNRNPU, ACTG1, LRPPRC, SRP14, MSI2, RPS3, PTBP1, HACL2, MYO1C, TUBGCP2, PWP2, PGRMC1, RO60, PLS3, SNRPB2, NDUFS1, TPM3, PRPF6, PABPC4, RPS20, POLR2B, EIF3K, SNRPD1, TUBA1B, SCO1, RBM28, IPO11, DYNC1H1, SPRR2D, KRT13, ACOT9, ATP5PD, CHERP, EXOC5, DBT, SNAP23, CCDC12, LSM12, GNB1, AIMP1, TRIM32, TUBGCP4, GEMIN5, VKORC1, SNRPD3, ARPC5, SPCS3, SLC25A11, AKAP8L, COPE, COG3, DHX30, PITPNB, DCAF7, MRPL15, PCBP1, RBM22, GTF2I, RAD51, SGPP1, MED23, PDIA3, YY1, SMC4, KRT10, MRPS27, URB2, DDI2, TARS2, SPRR2B, EEF1G, RBX1, COPA, FANCI, ECH1, TBC1D9B, EIF2B3, ADAR, GSN, WIZ, SLC27A4, NDUFA6, HELLS, ATP6V1H, FASN, DSG2, SNRPE, RPL6, NME4, NDUFS7, CAPZB, CUX1, COL1A2, BAG2, MRPS5, OPA1, SPRR1A, CNIH4, RPS9, ACTR1A, UNC45A, RPL7A, SMARCA5, TPR, SUPT16H, CENPV, CYC1, HPRT1, TMED9, MTOR, RPL18, SON, UPF1, MMS19, NCAPD3, RPL5, ERLIN1, ATP2B1, TRIM25, KPNA2, PANK4, SMPD4, POLR2A, DDX3X, NCAPD2, DHX15, PKP1, RIMBP2, XPOT, PSMC4, ATP2A2, RPL18A, SND1, DHX9, RPS4X, MYL6, RBMX, PGM3, KRT15, JUP, IPO9, PSMB1, SLC1A5, TAOK2, AKAP8, THOC2, MYH7B, NSDHL, POLR1C, VAPB, HERC2, EIF3F, ILF2, CLINT1, ACAD9, ZC3HAV1, NONO, CBX3, ABCF3, CDC37, KRT84, SLC25A12, ASPH, ELOVL1, LGALS3BP, KRT78, DDX24, ENO1, COX11, DCD, KLK7, MAT2A, KNSTRN, KRT2, ENY2, CSRP2, PGAM5, RHEB, LARP1, ITPK1, SIVA1, SNRNP200, POLR1B, PDS5A, TRIM28, GNL3L, RSL1D1, ACP1, SLC25A15, TECR, PYGB, LAMP2, HNRNPH1, PDIA6, STRAP, MRPS30, CNOT1, GEMIN6, TTC27, VPS16, PSMB4, NUP155, GTF3C2, TOMM40, ATAD3B, NSF, FXR1, SPCS2, RRP1B, PRMT5, HEATR1, VPS52, UTP18, COX7A2L, PFN1, RPS12, CNBP, USP11, UQCRH, WDR18, VARS1, MYH4, PRPF31, GEMIN4, TMEM165, ETFA, TRAP1, TPM1, MYO5C, NCAPH2, TRAPPC3, SNX2, INTS12, COPB2, IKBKG, ENO3, MRPL37, EIF2B2, ASPRV1, CDC5L, SEC22B, CSE1L, INTS7, CAPZA2, SUCLG1, ABCD3, ACTBL2, TNPO1, MRPS14, TP53, ATXN10, MICOS13, KHSRP, ATP5ME, CHMP1A, NDUFA10, RPS3A, XRCC5, STAU1, KTN1, RPS13, LYZ, FAM162A, DYNC1LI2, HNRNPH2, C8orf33, LMNB1, ZNF24, QKI, ATP1A4, RPS2, TCERG1, HNRNPM, VAPA, RHOT2, RANGAP1, RPS8, H1-4, KRT36, DERL1, RAB7A, GFAP, PHB2, HS2ST1, TMTC3, SF3B6, MCM4, RPL31, UBE3C, PPP1CA, ANAPC7, VDAC2, UBR4
Column: Table_1.XLSX-130-Gene_names
Caption: analysis of the interactome. Finally, 1,471 cellular proteins were found to interact with D1133L (**Supplementary Table S1**)  ASFV D1133L-interacting host proteins  Click here for additional data file

Paper: PMC9673173
